Paper: PMC7890195
Source: Rummagene, which extracts columns of genes from supplementary tables. Genes are given as human symbols even where the study used another organism, and not in the table's order.

Column: fphar-11-600369.nxml--Subfamily
Caption: known human chemokine GPCRs have seven transmembrane domains and signal via heterotrimeric G proteins, **Table 1**  General functions of chemokines and chemokine receptors that are differentially regulated in lung during acute coronavirus infections in humans and animal modelsI-309CCR2CCR1/CCR5CCR5CCR1/CCR3/CCR5CCR2/CCR3CCR1/CCR2/CCR3/CCR5 (human)/CCR8 (mouse)CCR3CCR4CCR6CCR10GROα, KC (mouse)CXCR2CXCR1/CXCR2CXCR3Lymphotactin αXCR1Fractalkine
Genes (17): CXCL10, CCL3, CXCL2, CCL2, XCL2, CXCL8, CXCL11, CCL4, CXCL9, CCL24, CCL17, CCL5, CCL8, CCL27, CCL20, CCL7, CCL11

Column: fphar-11-600369.nxml--Systematic_name
Genes (12): XCL1, CXCL1, CCL7, CCL8, CCL5, CCL17, CCL1, CCL2, CXCL10, CXCL11, CXCL9, CCL27

Column: fphar-11-600369.nxml--Alternative_name_s
Genes (10): CCR2, CCL1, CXCR3, CCR6, CCR4, CCR10, XCR1, CXCR2, CCR3, CCR5
